Paper: PMC6900978
Gene lists read by software from the paper's tables and supplementary files (Rummagene). Names were converted to human gene symbols, whatever the organism studied; row order is not kept.

Column: v1.xml-Table_1-Aquaporin
Genes (7): AQP1, AQP11, AQP2, AQP3, AQP4, AQP6, AQP7
